Gene lists read by software from the paper's tables and supplementary files (Rummagene). Names were converted to human gene symbols, whatever the organism studied; row order is not kept.

Genes (29): CTNNB1, CREBBP, BRCA1, U2AF1, MSH2, MSH6, SRSF2, AKT1, PRDM1, ABL1, PBRM1, SMAD2, MLH1, AR, TRAF7, CASP8, H3-3A, DAXX, CHEK2, VHL, SOX9, SOCS1, FUBP1, TNFAIP3, FGFR2, SMO, JAK1, MEN1, ZIC2
Column: 13059_2023_Article_3094.nxml--Mutation_type
Caption: S5 revealed only one regulatory sequence mutation that may possibly affect expression (Additional file **2**)  Mutations of abnormally expressed driver genesRegulatorySMOSOX9FGFR2CASP8TNFAIP3ARCHEK2H3F3AABL1DAXXMSH6ZIC2JAK1U2AF1CTNNB1MLH1SOCS1SRSF2SMAD2VHLRegulatory and codingBRCA1TRAF7AKT1PBRM1MSH2FUBP1MEN1CREBBPPRDM1Coding

Genes (177): TSHR, RET, SGCD, RPL5, CA12, SLC17A7, GNAS, BRCA2, JAK2, DNMT1, HNF1A, U2AF1, BCL2, APC, SETD2, EP300, CIC, LIF, SPOP, TLR2, FLT3, IFI30, RB1, MEN1, KDM6A, CREBBP, BAP1, BATF, WT1, ACSS3, CARD11, DMRTA2, ZIC2, HRAS, AKT1, MPL, NF2, BRAF, JAK3, DLL3, STAG2, CYLD, SOX2, CBL, OLIG2, TRADD, B2M, SMAD4, DSCAML1, GNAQ, VIPR2, TET2, MBP, ERBB2, BRCA1, IDH2, VHL, CD177, NFE2L2, LYVE1, TP53, NES, GATA2, SETBP1, GATA1, FUBP1, KMT2D, CEBPA, SRSF2, HK3, CDH1, CDKN2C, FGFR3, ARID1A, SNCG, MET, H3-3A, IDH1, FOXL2, ALK, PIK3CA, CASP5, CHEK2, RUNX1, ATM, CASP8, ACVR1B, GDF15, AKT2, NOTCH1, FBXW7, MAP2K1, ERBB3, LGI3, MYD88, NOTCH2, ATRX, PTCH1, TRAF7, EGFR, ABL1, SMO, FCGR2B, NCOR1, GNA11, CTNNB1, MSH6, MED12, PDGFA, TOP1, GRID2, GLYATL2, AR, EN1, RELB, TSC1, SMARCB1, CDC73, KRAS, EZH2, PIK3R1, MLH1, NPM1, PPP2R1A, KIT, NRAS, CD163, ASXL1, AQP9, GATA3, JAK1, FGFR2, BCAT1, ARID1B, STK11, CDKN2A, SF3B1, IGFBP6, ARID2, KDM5C, SMARCA4, FGF17, PBRM1, GRIA4, PHF6, DAXX, DNMT3A, KLF4, MSH2, KMT2C, AXIN1, PDGFRA, CD68, SMAD2, MAP3K1, FPR2, SOX10, RNF43, SPHK1, BCOR, GABRB2, PTPN11, SOCS1, CHI3L1, PAX5, TNFAIP3, FGF9, TLR4, ASXL3, FBXO3, NF1, PTEN, PRDM1, ZNF676, CSF1R, SOX9, LILRB2
Column: 13059_2023_3094_MOESM1_ESM.xlsx-Supplementary_Table_S1-Unnamed_0; 13059_2023_3094_MOESM1_ESM.xlsx-Supplementary_Table_S1-Unnamed_1; 13059_2023_3094_MOESM1_ESM.xlsx-Supplementary_Table_S4-Unnamed_0; 13059_2023_3094_MOESM1_ESM.xlsx-Supplementary_Table_S11-Unnamed_1
Caption: While the method is applicable to various genes and diseases, here, we focused on **1**  Additional file 1: Table S1. Driver and reference cancer genes. Table S2. DNase hypersensitivity signals within the targeted chromatin regions. Table S3. Design and sequences of the RNA probes used for the target-enrichment assay. Table S4. Distribution of RNA probes per targeted gene domain. Probes were allocated to all methylation sites within the assigned variable-chromatin blocks. Table S5. Glioblastoma samples. Table S6. Qualities of the libraries of captured DNA segments. Table S7. Functional regulatory elements before and after DNA methylation. Table S8. Inferred regulatory circuits*. Table S9. Methylation-based gene expression models. Table S10. Gene-associated regulatory units. Table S11. Model predictions. Table 12. Reads distribution per probe pre and post metylation

Genes (118): TSC1, GATA1, SMARCB1, PPP2R1A, AXIN1, KIT, NF2, ABL1, CREBBP, PTEN, CTNNB1, EGFR, GDF15, BCL2, ASXL1, RET, SNCG, SRSF2, AR, MEN1, ACVR1B, KMT2D, FGFR2, KLF4, CD68, SETD2, LGI3, ACSS3, TRAF7, MLH1, SOX10, VHL, GNAS, KDM6A, CDKN2C, LIF, FGF17, MET, DAXX, AQP9, TOP1, CARD11, OLIG2, BAP1, VIPR2, CHEK2, SOCS1, SGCD, CSF1R, SOX9, SPOP, EP300, JAK1, ARID1A, RPL5, NES, BRCA2, ERBB3, GNA11, STK11, HNF1A, IGFBP6, SMAD4, PBRM1, BCOR, ZNF676, HRAS, PIK3CA, CDKN2A, U2AF1, CDH1, HK3, CHI3L1, RELB, FCGR2B, AKT1, IFI30, EN1, SF3B1, PDGFRA, EZH2, CASP8, MSH2, CIC, PTCH1, IDH2, TRADD, KDM5C, BRAF, ERBB2, DNMT1, DNMT3A, BRCA1, DSCAML1, RNF43, AKT2, PHF6, MBP, MSH6, NOTCH1, PDGFA, FBXW7, FGFR3, SMO, CA12, SMAD2, SPHK1, ZIC2, MPL, H3-3A, MYD88, PRDM1, DLL3, SMARCA4, NRAS, PTPN11, FUBP1, TNFAIP3
Column: 13059_2023_3094_MOESM1_ESM.xlsx-Supplemental_Table_S8a-Unnamed_0

Genes (175): VIPR2, GNA11, CA12, OLIG2, RELB, CASP8, B2M, CHEK2, TLR4, LYVE1, SPOP, NOTCH1, FUBP1, SOX9, VHL, GLYATL2, BRAF, KDM5C, FOXL2, ACVR1B, PDGFA, IDH1, TNFAIP3, SMAD2, ATM, HRAS, CDKN2C, FLT3, ARID1A, MSH6, AR, RNF43, CDH1, PAX5, PHF6, GRIA4, FBXO3, TOP1, PTEN, CYLD, TRADD, SOX10, ATRX, PTPN11, CARD11, IGFBP6, ZNF676, HK3, SMO, KMT2D, DMRTA2, KMT2C, NRAS, BATF, AKT2, BRCA2, TLR2, SRSF2, HNF1A, GRID2, FBXW7, CREBBP, JAK2, GATA3, SOX2, CSF1R, NFE2L2, ARID2, EZH2, FGFR3, LIF, WT1, PBRM1, PIK3R1, FCGR2B, SPHK1, ARID1B, ACSS3, TRAF7, PRDM1, CDKN2A, PPP2R1A, KIT, TSC1, SLC17A7, TSHR, ALK, CEBPA, NPM1, CD163, SMARCB1, RPL5, EN1, JAK1, RUNX1, FGFR2, GATA1, PIK3CA, KLF4, DSCAML1, BRCA1, BAP1, U2AF1, MYD88, PDGFRA, MSH2, STK11, CASP5, AKT1, ASXL1, AXIN1, GATA2, CIC, NF2, TET2, MED12, MAP2K1, DAXX, FPR2, EGFR, SETBP1, CD177, H3-3A, CD68, BCAT1, SETD2, ASXL3, RB1, ABL1, GABRB2, NCOR1, BCOR, MPL, KRAS, PTCH1, ERBB2, DNMT3A, AQP9, IFI30, NES, KDM6A, SNCG, TP53, STAG2, FGF9, FGF17, RET, SF3B1, SMAD4, MBP, ERBB3, ZIC2, EP300, CTNNB1, GDF15, DNMT1, LGI3, CHI3L1, IDH2, DLL3, SGCD, NOTCH2, NF1, SMARCA4, MAP3K1, MLH1, JAK3, CBL, APC, MET, MEN1, BCL2, SOCS1, CDC73, LILRB2
Column: 13059_2023_3094_MOESM1_ESM.xlsx-Supplementary_Table_S9-Unnamed_1

Genes (115): OLIG2, FGF17, BRAF, IFI30, SNCG, ARID1A, HK3, EGFR, ASXL1, DSCAML1, FUBP1, SMAD4, JAK1, PBRM1, DAXX, CD68, MEN1, CDH1, VIPR2, FCGR2B, BAP1, SMARCA4, CASP8, RET, SOX9, BRCA2, HNF1A, EP300, ZIC2, SGCD, IDH2, CHI3L1, HRAS, H3-3A, SOCS1, ZNF676, NRAS, DNMT3A, PDGFRA, LIF, KLF4, RPL5, BCOR, TRADD, CHEK2, IGFBP6, CARD11, DLL3, ERBB2, FBXW7, U2AF1, PIK3CA, AQP9, ACVR1B, PDGFA, CDKN2A, MSH6, SOX10, PTCH1, NOTCH1, SMARCB1, CSF1R, SF3B1, GDF15, GNAS, STK11, TRAF7, ERBB3, PPP2R1A, TOP1, PTEN, FGFR3, RELB, CDKN2C, GATA1, TNFAIP3, EZH2, ABL1, DNMT1, TSC1, RNF43, MYD88, BCL2, KDM5C, SPOP, EN1, SRSF2, BRCA1, SMO, LGI3, AKT2, CA12, NES, KMT2D, CREBBP, PRDM1, KIT, FGFR2, CTNNB1, AKT1, CIC, VHL, SETD2, MSH2, MBP, MET, AXIN1, SPHK1, ACSS3, MLH1, SMAD2, MPL, AR, GNA11, NF2
Column: 13059_2023_3094_MOESM1_ESM.xlsx-Supplementary_Table_S10-Unnamed_0

Paper: PMC10683314
